Paper: PMC5854464
Source: Rummagene, which extracts columns of genes from supplementary tables. Genes are given as human symbols even where the study used another organism, and not in the table's order.

Column: elife-31677-supp4.docx-0-Gen
Caption: six AGOC sublines. A description of the generations and their characteristics is found in **Supplementary file 4**  Generations.In this table, the F0 to F7 and their characteristics are summarized
Genes (5): ATP5PF, F2, F3, F5, F7
